Paper: PMC9755668
Gene lists read by software from the paper's tables and supplementary files (Rummagene). Names were converted to human gene symbols, whatever the organism studied; row order is not kept.

Column: fphys-13-1056369.nxml--Gene_human; fphys-13-1056369.pdf-4-Gene
Caption: determined with the online tool PhenoScanner (Staley et al., 2016; Kamat et al., 2019) (**Table 2**)  Genotype-phenotype association obtained with PhenoScanner (http://www.phenoscanner.medschl.cam.ac.uk/) for cardiac CYP450 isoenzymesCYP1A1CYP4B1CYP4F2CYP4F11CYP4F12CYP4V2CYP2J2CYP2C8CYP2C9POR
Genes (10): CYP4F11, CYP4F2, CYP4F12, POR, CYP2C9, CYP4B1, CYP4V2, CYP1A1, CYP2J2, CYP2C8
